Paper: PMC9437348
Gene lists read by software from the paper's tables and supplementary files (Rummagene). Names were converted to human gene symbols, whatever the organism studied; row order is not kept.

Column: Table_2.xlsx-Table_S1-Unnamed_1
Caption: were collected from previously published literature (11–14) and detailed gene markers are demonstrated in **Table S2**  Click here for additional data file
Genes (556): ACKR3, ADM, ADORA2A, ADORA2B, AHR, AIM2, AK4, AKAP12, ALDOA, ALDOB, ALDOC, AMPD3, ANGPTL4, ANKZF1, ANXA1, ANXA2, ATF3, ATP7A, B2M, B3GALT6, B4GALNT2, BCAN, BCL2, BGN, BHLHE40, BLNK, BMP1, BMP10, BMP15, BMP2, BMP2K, BMP3, BMP4, BMP5, BMP6, BMP7, BMP8A, BMP8B, BMPER, BMPR1A, BMPR1B, BMPR2, BNIP3L, BRS3, BST2, BTG1, BTLA, BTNL2, CA12, CASP6, CAV1, CAVIN1, CAVIN3, CCL1, CCL11, CCL13, CCL14, CCL15, CCL16, CCL17, CCL18, CCL2, CCL20, CCL21, CCL22, CCL23, CCL24, CCL25, CCL26, CCL27, CCL28, CCL3, CCL3L1, CCL3L3, CCL4, CCL4L1, CCL5, CCL7, CCL8, CCN1, CCN2, CCN5, CCND1, CCNG2, CCR1, CCR10, CCR2, CCR3, CCR4, CCR5, CCR6, CCR7, CCR8, CCR9, CCRL2, CD14, CD160, CD19, CD2, CD200, CD200R1, CD226, CD244, CD27, CD274, CD276, CD28, CD40, CD40LG, CD44, CD48, CD58, CD70, CD80, CD86, CD8B, CDKN1A, CDKN1B, CDKN1C, CHST2, CHST3, CITED2, COL5A1, CP, CSF1, CSF1R, CSF2, CSF2RA, CSF2RB, CSF3, CSF3R, CSRP2, CTLA4, CX3CL1, CX3CR1, CXCL1, CXCL10, CXCL11, CXCL12, CXCL13, CXCL14, CXCL16, CXCL17, CXCL2, CXCL3, CXCL5, CXCL6, CXCL8, CXCL9, CXCR1, CXCR2, CXCR3, CXCR4, CXCR5, CXCR6, DCN, DDIT3, DDIT4, DDX4, DPYSL4, DTNA, DUSP1, EDN2, EFNA1, EFNA3, EGFR, ENO1, ENO2, ENO3, EPO, EPOR, ERO1A, ERRFI1, ETS1, EXT1, F3, FAM162A, FBP1, FOS, FOSL2, FOXO3, GAA, GALK1, GAPDH, GAPDHS, GBE1, GCK, GCNT2, GLRX, GNLY, GPC1, GPC3, GPC4, GPI, GPR146, GRHPR, GYS1, GZMA, GZMB, HACL2, HAS1, HAVCR2, HDLBP, HEXA, HFE, HHLA2, HK1, HK2, HLA-A, HLA-B, HLA-C, HLA-DMA, HLA-DMB, HLA-DOA, HLA-DOB, HLA-DPA1, HLA-DPB1, HLA-DQA1, HLA-DQA2, HLA-DQB1, HLA-DQB2, HLA-DRA, HLA-DRB1, HLA-DRB5, HLA-E, HLA-F, HLA-G, HMOX1, HOXB9, HS3ST1, HSPA5, ICAM1, ICOS, ICOSLG, IDO1, IDO2, IDS, IER3, IFIT1, IFIT2, IFIT3, IFITM3, IFNA1, IFNA10, IFNA13, IFNA14, IFNA16, IFNA17, IFNA2, IFNA21, IFNA4, IFNA5, IFNA7, IFNA8, IFNAR1, IFNAR2, IFNB1, IFNE, IFNG, IFNGR1, IFNGR2, IFNK, IFNL1, IFNL2, IFNL3, IFNLR1, IFNW1, IGFBP1, IGFBP3, IL10, IL10RA, IL10RB, IL11, IL11RA, IL12A, IL12B, IL12RB1, IL12RB2, IL13, IL13RA1, IL13RA2, IL15, IL15RA, IL16, IL17B, IL17C, IL17D, IL17F, IL17RA, IL17RB, IL17RC, IL17RD, IL17RE, IL17REL, IL18, IL18BP, IL18R1, IL18RAP, IL19, IL1A, IL1B, IL1R1, IL1R2, IL1RAP, IL1RAPL1, IL1RAPL2, IL1RN, IL2, IL20, IL20RA, IL20RB, IL21, IL21R, IL22, IL22RA1, IL22RA2, IL23A, IL23R, IL24, IL25, IL26, IL27, IL27RA, IL2RA, IL2RB, IL2RG, IL3, IL31RA, IL32, IL33, IL33R, IL34, IL36A, IL36B, IL36G, IL36R, IL36RN, IL37, IL38, IL3RA, IL4, IL4I1, IL4R, IL5, IL5RA, IL6, IL6R, IL6ST, IL7, IL7R, IL9R, ILDR1, ILDR2, ILF2, ILF3, ILK, ILKAP, INHA, IRF1, IRF7, IRS2, ISG15, ISG20, ITGA2, JMJD6, JUN, KDELR3, KDM3A, KIF5A, KIR3DL1, KLF6, KLF7, KLHL24, LAG3, LAIR1, LALBA, LARGE1, LDHA, LDHC, LGALS9, LGMN, LOX, LXN, MAFF, MAP3K1, MIF, MMP7, MT1E, MT2A, MX1, MX2, MXI1, MYH9, NAGK, NCAN, NDRG1, NDST1, NDST2, NECTIN3, NEDD4L, NFIL3, NOCT, NOX1, NR3C1, NRP1, OAS1, OAS2, OAS3, P4HA1, P4HA2, PAM, PCK1, PDCD1, PDCD1LG2, PDGFB, PDK1, PDK3, PFKFB3, PFKL, PFKP, PGAM2, PGF, PGK1, PGM1, PGM2, PHKG1, PIM1, PKLR, PKP1, PLA2G2A, PLA2G2D, PLAC8, PLAT, PLAUR, PLIN2, PNRC1, PPARG, PPARGC1A, PPFIA4, PPP1R15A, PPP1R3C, PRDX5, PRF1, PRKCA, PTGES, PTGS2, PYGM, RBPJ, REL, RETNLB, RORA, RRAGD, RSAD2, S100A4, SAP30, SCARB1, SDC2, SDC3, SDC4, SELENBP1, SELP, SERPINE1, SIAH2, SLAMF1, SLC25A1, SLC2A1, SLC2A3, SLC2A5, SLC37A4, SLC6A6, SRPX, STAT1, STBD1, STC1, STC2, SULT2B1, TAP1, TBX21, TES, TGFA, TGFB1, TGFB1I1, TGFB2, TGFB3, TGFBI, TGFBR1, TGFBR2, TGFBR3, TGFBRAP1, TGM2, TIGIT, TIPARP, TIPE1, TIPE2, TIPE3, TIRAP, TKTL1, TLR2, TMEM45A, TMIGD2, TNF, TNFAIP1, TNFAIP3, TNFAIP6, TNFAIP8, TNFRSF10A, TNFRSF10B, TNFRSF10C, TNFRSF10D, TNFRSF11A, TNFRSF11B, TNFRSF12A, TNFRSF13B, TNFRSF13C, TNFRSF14, TNFRSF17, TNFRSF18, TNFRSF19, TNFRSF1A, TNFRSF1B, TNFRSF21, TNFRSF25, TNFRSF4, TNFRSF6B, TNFRSF8, TNFRSF9, TNFSF10, TNFSF11, TNFSF12, TNFSF12-TNFSF13, TNFSF13, TNFSF13B, TNFSF14, TNFSF15, TNFSF18, TNFSF4, TNFSF8, TNFSF9, TPBG, TPD52, TPI1, TPO, TPST2, UGP2, VEGFA, VHL, VIM, VLDLR, VSIR, VTCN1, WSB1, XCL1, XCL2, XPNPEP1, ZFP36, ZNF292

Column: Table_1.xlsx-Sheet2-Table-S1_The_cuproptosis_gene
Caption: genes were collected from Tsvetkov et al. (7), detailed gene list was provided in **Table S1**  Click here for additional data file
Genes (8): DLAT, DLD, FDX1, GLS, LIAS, LIPT1, PDHA1, PDHB
